Paper: PMC5006166 (part 13 of 26)
Source: Rummagene, which extracts columns of genes from supplementary tables. Genes are given as human symbols even where the study used another organism, and not in the table's order.

Column: srep32404-s2.csv--gene_14
Caption: Supplementary Information
Genes (2389): AADAC, ABCA1, ABCA13, ABCA4, ABCA7, ABCB5, ABCC1, ABCC5, ABCC6, ABCC9, ABCF1, ABCF2, ABHD16A, ABHD17C, ABI3BP, ABLIM3, ABO, ABRAXAS2, ABTB2, ACAD11, ACAN, ACBD6, ACKR1, ACO1, ACOT9, ACOXL, ACSF3, ACSM1, ACSS1, ACTA2, ACTG1, ACTN4, ADA2, ADAD1, ADAM10, ADAM12, ADAM19, ADAM22, ADAM23, ADAM28, ADAM32, ADAMTS12, ADAMTS17, ADAMTS18, ADAMTS5, ADAMTS6, ADAMTSL3, ADARB2, ADCY10, ADCY8, ADCY9, ADGRF5, ADGRL2, ADGRL3, ADPRS, ADRA1D, AEBP1, AFAP1, AFF1, AFF3, AGBL1, AGBL3, AGPAT1, AGTR1, AGTR2, AHCYL2, AHRR, AIF1, AIFM2, AIG1, AK5, AKAP1, AKAP12, AKAP19, AKAP7, AKAP9, AKNA, AKNAD1, AKR1C3, ALCAM, ALDH1A2, ALDH1L1, ALDH2, ALDH9A1, ALG14, ALG6, ALG8, ALKBH8, ALPK1, ALPL, ALX4, ANGPT1, ANK1, ANK3, ANKRD11, ANKRD12, ANKRD17, ANKRD22, ANKRD26, ANKRD44, ANKRD6, ANKS1A, ANO2, ANO3, ANO4, ANPEP, ANXA11, ANXA4, ANXA5, ANXA6, ANXA9, AOX1, AP1G1, AP1S3, APBB1IP, APCDD1, APLP2, APOBEC3H, APOBEC4, APOC1, APOM, APTX, AQR, ARB2A, ARC, ARG1, ARHGAP10, ARHGAP11B, ARHGAP15, ARHGAP20, ARHGAP24, ARHGAP26, ARHGAP31, ARHGAP35, ARHGAP42, ARHGEF18, ARHGEF3, ARID1B, ARID3A, ARK2C, ARL15, ARL8B, ARMC9, ARNT2, ARPC5, ARVCF, ASAP1, ASCC2, ASPA, ASPH, ASTN1, ASTN2, ATCAY, ATE1, ATF7, ATG5, ATL1, ATM, ATOH7, ATP10A, ATP10B, ATP11A, ATP13A4, ATP6V0A4, ATP6V1B1, ATP6V1C2, ATP8A1, ATP8A2, ATP8B1, ATP9A, ATRNL1, ATXN1, ATXN2L, AUH, AUP1, AVEN, AVL9, AXIN1, B4GALNT3, BABAM1, BABAM2, BACH1, BACH2, BAG6, BAIAP2, BANK1, BARX1, BARX2, BAZ1B, BAZ2B, BBOX1, BBS9, BCAP29, BCAR1, BCAS3, BCHE, BCL11A, BCL11B, BCL2, BCL2L11, BCR, BDNF, BEAN1, BEND5, BEND7, BFSP2, BID, BIN2, BLK, BLM, BLMH, BMAL1, BMAL2, BMP5, BMP6, BMPER, BMPR1A, BNC2, BORCS7, BORCS8, BPIFA3, BPIFC, BRAP, BRD2, BRINP2, BRINP3, BRIP1, BSG, BSN, BTN2A1, BTN3A2, BTNL2, BTRC, C12orf42, C12orf56, C12orf75, C14orf132, C14orf39, C17orf78, C1QTNF6, C1QTNF7, C1orf159, C1orf174, C22orf31, C2CD2, C6orf47, C7, C8B, C8orf34, CA10, CAB39L, CABS1, CACNA1A, CACNA1C, CACNA1E, CACNA2D1, CACNA2D2, CACNA2D3, CACNA2D4, CACNB1, CACNB2, CACNB4, CACNG2, CADM3, CADPS, CADPS2, CALCR, CALD1, CALHM4, CAMK1D, CAMK1G, CAMK2B, CAMK2D, CAMK4, CAMKK1, CAMKMT, CAMSAP1, CAMSAP2, CAMTA1, CANX, CAPN14, CAPN2, CAPN7, CAPSL, CAPZB, CARD9, CARMIL1, CASP8, CASP8AP2, CASQ2, CAST, CATSPER3, CAV2, CBX7, CCDC146, CCDC148, CCDC3, CCDC33, CCDC38, CCDC62, CCDC63, CCDC69, CCDC81, CCDC83, CCDC91, CCHCR1, CCM2, CCND3, CCNJL, CCNY, CCR2, CCSER1, CCT2, CD160, CD163, CD163L1, CD200, CD226, CD247, CD276, CD2AP, CD3E, CD44, CD53, CD55, CD6, CD80, CDC37, CDC42, CDC42BPA, CDC42BPB, CDC42BPG, CDC42SE1, CDCA7L, CDCP1, CDH10, CDH12, CDH13, CDH2, CDH23, CDH26, CDH4, CDH5, CDH6, CDH8, CDH9, CDK10, CDK12, CDK14, CDK5RAP1, CDK5RAP2, CDK6, CDK8, CDKAL1, CDKN2A, CDKN2B, CDSN, CDYL, CEACAM20, CELA1, CELF2, CEMIP, CEMIP2, CENPP, CENPQ, CEP112, CEP152, CEP57L1, CEP89, CEP95, CERS6, CES1, CES5A, CETP, CFAP43, CFAP44, CFAP47, CFAP58, CFAP77, CFDP1, CFH, CFHR3, CFTR, CHD6, CHEK2, CHMP4C, CHN1, CHN2, CHRM2, CHRM3, CHRM5, CHRNA1, CHRNA5, CHRNA6, CHRNG, CHST11, CHST15, CHST3, CHST8, CIITA, CILK1, CILP, CILP2, CISD1, CKAP5, CKM, CLASP2, CLCA1, CLCN6, CLDN10, CLDN14, CLDN2, CLEC12B, CLEC4M, CLINT1, CLPTM1L, CLTCL1, CLU, CLYBL, CMIP, CMTM8, CMTR1, CNDP2, CNGB3, CNNM2, CNOT1, CNOT2, CNPY3, CNTN1, CNTN5, CNTN6, CNTNAP2, CNTNAP5, CNTRL, COG3, COG5, COL11A1, COL11A2, COL12A1, COL13A1, COL14A1, COL17A1, COL18A1, COL19A1, COL1A2, COL23A1, COL25A1, COL26A1, COL28A1, COL2A1, COL4A1, COL4A2, COL4A3, COL4A4, COL5A1, COL8A2, COL9A3, COLEC12, COMMD1, COMMD10, CORIN, CORO7, COTL1, COX7B2, CPAMD8, CPB1, CPEB4, CPED1, CPLX2, CPM, CPNE4, CPNE7, CPNE9, CPS1, CPT1A, CPVL, CR1, CRB1, CREBL2, CRHR1, CRISPLD1, CRMP1, CRP, CRTC1, CRX, CRYAA, CSF1R, CSMD1, CSMD2, CSMD3, CSNK2A1, CSNK2A2, CSRNP3, CSRP1, CST2, CSTA, CTDSPL, CTLA4, CTNNA3, CTNND2, CTSH, CUX1, CUX2, CXADR, CXCL12, CYB5A, CYB5B, CYP2C19, CYP2C8, CYP4F8, CYP7B1, CYRIB, CYTH1, DAAM1, DAB1, DAB2, DACH1, DAGLA, DAP, DAPK1, DARS1, DBN1, DBNDD1, DBNL, DCAKD, DCBLD1, DCC, DCDC1, DCHS1, DCHS2, DCLK1, DCLK3, DCP1B, DCST1, DCSTAMP, DCT, DCUN1D5, DDRGK1, DDX31, DDX39B, DEF8, DEFB125, DENND10, DENND1A, DENND1B, DENND2A, DENND3, DENND4A, DENND4B, DEPDC5, DERA, DEUP1, DGKB, DGKH, DGKQ, DHODH, DHRS3, DHX16, DIDO1, DIO1, DIP2C, DKK2, DKK3, DLC1, DLG2, DLGAP1, DMD, DMPK, DMRT1, DNAAF10, DNAH11, DNAH3, DNAH6, DNAH8, DNAH9, DNAJC16, DNAJC24, DNAJC6, DNASE2B, DNER, DNM3, DNMBP, DNTTIP1, DOCK3, DOCK5, DOCK7, DOCK8, DOK6, DOT1L, DPF3, DPH2, DPP10, DPP8, DPY30, DPYD, DPYSL2, DRAM1, DRD2, DRGX, DROSHA, DSCAM, DSCAML1, DSTYK, DTHD1, DTNB, DTWD2, DTX4, DUS4L, DUSP14, DUSP16, DUXA, DYM, DYNC1I1, DYNC2H1, DYSF, DZANK1, E2F1, E2F3, EBF3, ECI2, ECM2, EEPD1, EFCAB14, EFCAB6, EFEMP1, EFHC2, EHMT1, EHMT2, EIF2AK1, EIF3A, EIF3F, EIF3K, EIF3L, EIF4G1, ELAVL4, ELL, ELMO1, ELP1, EMC8, EMILIN2, EML2, EML6, ENAH, EPHA5, EPHX1, EPO, EPSTI1, ERAP2, ERBB3, ERBB4, ERC2, ERCC4, ERGIC1, ERICH1, ERICH3, ERO1B, ESPL1, ESR1, ESRRG, ETFB, ETV6, EVA1C, EXOC1, EXOC4, EXOSC2, EXT1, EYA1, EYA4, EYS, F13A1, F2, FA2H, FADS1, FAM110B, FAM124B, FAM133A, FAM135B, FAM13A, FAM149A, FAM171A1, FAM184B, FAM217A, FAM227B, FAM234A, FAM3C, FAM53B, FANCA, FARP1, FARS2, FARSA, FAS, FAT1, FAT3, FAT4, FBLIM1, FBLN1, FBN2, FBXL17, FBXL20, FBXL22, FBXL7, FBXO11, FBXO15, FBXO21, FBXO38, FBXO42, FBXW11, FCER1A, FCGR2A, FDFT1, FECH, FEN1, FER, FGD5, FGD6, FGF10, FGF12, FGF14, FGF7, FGG, FGGY, FHIT, FHOD3, FKBP6, FKTN, FLACC1, FLNB, FLOT1, FLT1, FMN1, FMN2, FMNL2, FN1, FNBP1L, FNDC8, FOCAD, FOLR1, FOS, FOXE1, FOXK1, FOXN3, FOXO3, FOXP1, FOXP2, FRA10AC1, FREM1, FREM2, FRMD3, FRMD4A, FRMD6, FRMPD2, FRMPD4, FRY, FSTL4, FTO, FUBP3, FUT2, FUT7, FXN, FXYD3, FYB1, G6PD, GABBR2, GABRB1, GABRB2, GABRB3, GABRG3, GABRP, GADL1, GAL, GALNT14, GALNT17, GALNT18, GALNT3, GALNT5, GALNTL5, GALP, GAREM1, GARIN2, GAS7, GATA3, GATAD2A, GATAD2B, GBE1, GCKR, GDF5, GEMIN7, GET1, GFAP, GFOD1, GFRA1, GGT1, GIGYF1, GJB2, GK, GLI2, GLIPR2, GLIS2, GLIS3, GLT1D1, GLT8D1, GMDS, GNA12, GNA14, GNA15, GNAI1, GNAO1, GNAS, GNG2, GNG4, GNG7, GNL3, GNPTAB, GOLGA1, GOLGA3, GOLGA8H, GOLGB1, GP6, GPA33, GPANK1, GPATCH1, GPC6, GPLD1, GPM6A, GPR137C, GPR149, GPR156, GPR158, GPR160, GPR183, GPR19, GPR35, GPR37, GPR65, GRAMD1B, GRB10, GREB1, GRIA4, GRID1, GRID2, GRIK1, GRIK2, GRIK4, GRIN2A, GRIN2B, GRIP1, GRK4, GRK5, GRK6, GRM1, GRM5, GRM7, GRM8, GSAP, GSDME, GSG1, GSG1L, GSTA4, GSTM1, GTF2F1, GTF2H1, GTF2H4, GUCY1A1, GUCY1A2, GYPC, HAO1, HAPLN1, HBA1, HBB, HBG1, HBZ, HCFC2, HDAC4, HDAC5, HDAC7, HDAC9, HECW1, HERC2, HFE, HHLA2, HIC2, HIF1AN, HIP1, HIRA, HIVEP1, HIVEP3, HK2, HKDC1, HLA-B, HLA-C, HLA-DPA1, HLA-DPB1, HLA-DQA2, HLA-DQB1, HLA-DQB2, HLA-DRA, HLA-DRB1, HLTF, HMCN1, HMCN2, HNF1B, HNF4G, HNRNPAB, HORMAD2, HOXC4, HPR, HPSE, HROB, HS6ST3, HSD11B1, HSD17B12, HSD17B14, HSD17B8, HSDL2, HSF2, HSPA14, HSPA1B, HSPA1L, HSPB8, HSPE1-MOB4, HTR1E, HTR4, HTR7, HTT, HYCC1, HYDIN, HYKK, IBSP, ICA1, ICAM3, ICAM5, IDUA, IFIT1B, IFNGR1, IFNL3, IFNLR1, IFRD1, IFT80, IGF2BP1, IGF2BP2, IGF2R, IGLL1, IGSF21, IKZF3, IL10, IL10RB, IL12B, IL12RB2, IL17F, IL17RA, IL17RC, IL17RD, IL17REL, IL18, IL18R1, IL21R, IL23R, IL26, IL27, IL2RA, IL2RB, IL33, IL33R, IL36B, IL38, IL40, IL5RA, IL7R, ILDR1, ILF2, ILF3, ILRUN, IMMP2L, IMPG2, INAVA, INO80, INPP4B, INPP5A, INPP5B, INSIG2, INSR, INTS11, INTS13, INTS2, IP6K3, IPCEF1, IPO11, IPO8, IQSEC3, IRAG1, IRAG2, IRAK4, IREB2, IRF5, IRS1, ISG20, ISM1, ITCH, ITFG1, ITGA4, ITGA8, ITGA9, ITGAM, ITGAX, ITGB8, ITIH1, ITIH3, ITIH5, ITPA, ITPKB, ITPR1, ITPR3, ITPRID2, IVD, JADE2, JAG1, JAKMIP1, JAKMIP3, JAML, JAZF1, JMJD4, JPH1, JPH3, KALRN, KANK1, KANSL1L, KAZN, KBTBD12, KCNAB1, KCNB1, KCND3, KCNG2, KCNH1, KCNH8, KCNIP1, KCNIP4, KCNJ6, KCNK10, KCNK12, KCNK17, KCNK2, KCNK5, KCNMA1, KCNMB3, KCNN3, KCNQ1, KCNQ3, KCNQ5, KCNT2, KCNU1, KCTD10, KCTD16, KDM1A, KDM4C, KHDRBS2, KIAA0040, KIAA0319L, KIAA1217, KIAA1549L, KIAA1671, KIAA1958, KIF13B, KIF16B, KIF20B, KIF26B, KIF7, KIFC3, KIRREL1, KIRREL3, KITLG, KLF12, KLF5, KLHL22, KLHL32, KLHL33, KLHL7, KRT1, KRT33A, KRT73, KSR2, KYNU, L3MBTL4, LACTB2, LAMA1, LAMA2, LAMA3, LAMB1, LAMC3, LARGE1, LARGE2, LARP6, LARS2, LBX1, LCOR, LCT, LDLRAD4, LEF1, LEKR1, LEMD2, LEPROTL1, LGALS13, LGMN, LGR4, LHFPL2, LHFPL3, LHFPL5, LHFPL6, LHX6, LIFR, LILRB4, LIMCH1, LIMS1, LIN28A, LIN7C, LINGO2, LIPC, LLGL1, LMBRD2, LMNTD1, LMTK1, LOXHD1, LOXL1, LPAR1, LPCAT1, LPIN2, LPP, LPXN, LRBA, LRIG1, LRMDA, LRP1, LRP1B, LRP2, LRP5, LRPAP1, LRRC18, LRRC2, LRRC20, LRRC31, LRRC34, LRRC4C, LRRC7, LRRIQ4, LRRTM4, LSAMP, LSM11, LSM4, LSP1, LST1, LTA, LTA4H, LTBP1, LTC4S, LTF, LUC7L, LUZP1, LXN, LY6D, LY6G5B, LY6G6C, LY6G6F, LY6K, LYN, LYST, LZTR1, LZTS2, MACF1, MACROD2, MAD1L1, MAGI1, MAGI2, MAGI3, MAGOH, MAK, MAML1, MAML2, MAMLD1, MAN1C1, MAOA, MAP2K5, MAP3K19, MAP3K7, MAP3K7CL, MAP3K8, MAPK10, MAPK4, MAPKAP1, MAPT, MARK3, MARK4, MAST4, MATN2, MBP, MBTPS2, MC1R, MCAT, MCC, MCCC2, MCF2L, MCHR2, MCM3AP, MCM5, MCPH1, MCTP2, MDGA2, ME2, MEAF6, MECOM, MED24, MED27, MEF2C, MEF2D, MEGF11, MEGF9, MEOX2, MERTK, METTL24, METTL2A, MEX3C, MFHAS1, MGAT4C, MGAT5, MGAT5B, MGST2, MGST3, MIA2, MIA3, MICA, MICAL2, MICAL3, MICB, MIIP, MIMS1, MINDY4, MIS18BP1, MITF, MKKS, MKX, MLF1, MLLT3, MMAB, MME, MMP17, MMP2, MMP25, MMP26, MMS22L, MN1, MOB3B, MOB4, MOGAT1, MORC1, MPP4, MPPED2, MPRIP, MRAS, MRPL37, MRPL4, MRPL43, MRRF, MS4A6A, MSH2, MSH3, MSH5, MSI2, MSRA, MSRB3, MST1, MTAP, MTDH, MTG1, MTHFS, MTMR3, MTURN, MTUS1, MTUS2, MTX1, MUC16, MUC21, MUC22, MUCL3, MUSK, MVB12A, MVB12B, MVK, MX2, MXI1, MXRA7, MYB, MYEF2, MYH14, MYH6, MYH7B, MYH9, MYL2, MYLK, MYLK4, MYNN, MYO16, MYO18B, MYO19, MYO1D, MYO3B, MYO5A, MYO5B, MYOF, MYOM2, MYPN, MYT1, NAA60, NAALADL2, NACA2, NACC2, NALCN, NALF1, NAP1L4, NAT8, NAV2, NAV3, NBAS, NBEA, NCAM1, NCAM2, NCAPH2, NCK2, NCKAP5, NCOR2, NCR3, NDC80, NDFIP1, NDP, NDST1, NDUFB10, NDUFB6, NDUFB9, NEDD4, NEDD4L, NEDD9, NEGR1, NELFE, NELL1, NELL2, NETO1, NF1, NFASC, NFIB, NFIC, NFKB1, NFKBIL1, NFRKB, NGF, NHS, NIBAN1, NID1, NIPAL4, NKAIN2, NKAIN3, NKX2-3, NKX2-6, NLGN1, NLGN4X, NLRC4, NLRC5, NLRP1, NLRP11, NLRP13, NLRP4, NMNAT2, NMT1, NOC3L, NOD2, NOL4, NOS1, NOX4, NPAS2, NPAS3, NPLOC4, NPRL3, NR3C2, NR5A2, NRG3, NRG4, NRIP1, NRP1, NRXN2, NRXN3, NSRP1, NT5DC1, NTM, NTMT1, NTN1, NTNG1, NTNG2, NTRK2, NTRK3, NUDCD1, NUDT17, NUDT8, NUFIP1, NUP205, NUP210, NUP35, NUP37, NUP58, NUP62, NVL, NWD2, NXPE1, NXPE4, NXPH1, NXPH2, OARD1, OAS3, OCA2, OLA1, OLFM3, OLFML2B, ONECUT3, OPCML, OPRM1, OPTN, OR10J1, OR12D3, OR2L13, OR51B2, OR51B5, OR51B6, OR51E2, OR51F1, OR51I1, OR52I2, OR8A1, OR9Q1, OSBP2, OSBPL10, OSBPL1A, OSBPL3, OSBPL8, OSGIN1, OSM, OSMR, OSTM1, OTOG, OTOGL, OTUD3, OXR1, P2RY2, P3H2, PAAF1, PAG1, PALD1, PALM2AKAP2, PALS1, PANK1, PANX1, PAPSS1, PARD3, PARK7, PARP1, PARVA, PATJ, PAX5, PAX8, PAX9, PBX1, PBX2, PC, PCCA, PCDH11X, PCDH9, PCIF1, PCM1, PCMTD1, PCNP, PCNT, PCSK2, PCSK5, PCSK6, PDE11A, PDE1C, PDE3A, PDE4A, PDE4B, PDE6C, PDE6D, PDE7B, PDE8A, PDE8B, PDGFD, PDGFRL, PDILT, PDSS1, PDXDC1, PDZRN3, PDZRN4, PEBP4, PELI2, PEPD, PEX14, PEX5L, PFKP, PGLYRP3, PGR, PHACTR1, PHACTR2, PHACTR3, PHEX, PHF2, PHF20, PHRF1, PIAS2, PIGN, PIGQ, PIGU, PIK3AP1, PIK3CB, PIK3CG, PIK3IP1, PIP5K1B, PITPNC1, PITRM1, PIWIL4, PKD2, PKD2L1, PKIA, PKNOX2, PLA2G3, PLA2G4A, PLA2G4C, PLA2G4F, PLA2G6, PLCB1, PLCE1, PLCG2, PLCL1, PLCL2, PLCXD3, PLD5, PLEKHA6, PLEKHA7, PLEKHD1, PLEKHM1, PLEKHM3, PLK3, PLOD1, PLPP3, PLPPR1, PLS1, PLS3, PLXDC2, PLXNA2, PLXNA4, PMEPA1, PNKD, PNO1, PNPLA3, PNPLA5, PNPLA6, POC1B, PODXL, POLQ, POLR1D, POLR1H, POLR3C, POP4, POPDC1, POU2F1, POU2F3, POU5F1, PPA2, PPAN, PPARA, PPARD, PPARGC1A, PPAT, PPFIBP1, PPHLN1, PPIH, PPM1H, PPP1R18, PPP1R9B, PPP2R1B, PPP2R2C, PPP4R3A, PPT1, PPT2, PRAMEF12, PRB2, PRCP, PRDM10, PRDM11, PRDM14, PRDM15, PRDM16, PRDM7, PREX1, PREX2, PRICKLE1, PRICKLE2, PRIM2, PRKAA1, PRKAR2B, PRKCB, PRKCE, PRKCH, PRKCQ, PRKN, PRMT1, PRMT7, PRMT8, PRNP, PROM1, PRPF18, PRR5, PRR5L, PRRC2A, PRUNE1, PSAT1, PSCA, PSMA4, PSMB4, PSMD3, PSORS1C2, PTBP3, PTCH2, PTCHD1, PTGER3, PTGES, PTGFR, PTGIR, PTGS2, PTHLH, PTPDC1, PTPN14, PTPN21, PTPN9, PTPRC, PTPRD, PTPRE, PTPRG, PTPRJ, PTPRM, PTPRR, PTPRT, PTPRZ1, PUM1, PUS10, PVALEF, PXDNL, PXK, PXMP4, PYGL, QSER1, QTGAL, R3HDM1, RAB10, RAB14, RAB20, RAB3C, RAB3GAP1, RAB40C, RAB4B, RAB5A, RAB6B, RABGAP1L, RAC2, RAD1, RAD21, RAD51B, RAI14, RALY, RAMP1, RANBP1, RANBP17, RANBP3L, RAP1GAP2, RAPGEF1, RARB, RARRES1, RASAL2, RASGEF1C, RASGRF1, RASGRF2, RASGRP3, RASL10B, RASSF5, RAVER1, RBFOX1, RBFOX2, RBL2, RBM11, RBM26, RBMS3, RBP1, RCAN2, RCL1, RCVRN, RDH5, RECQL, RELA, RELN, REPS2, RERE, RFC2, RFT1, RFTN1, RFX2, RFX3, RGMA, RGS12, RGS5, RGS6, RHBDL1, RHD, RHPN2, RIIAD1, RIMBP2, RIMS1, RING1, RIPK4, RIT1, RIT2, RMDN2, RNF144B, RNF149, RNF152, RNF181, RNF182, RNF212, RNF220, RNF39, RNF43, RNF5, RNF7, RNLS, ROBO2, ROR1, ROR2, RORA, RORB, RPA3, RPE65, RPGRIP1L, RPRD2, RPS11, RPS6KA2, RPS6KA5, RPTOR, RRBP1, RRM1, RSBN1, RSPH1, RSPH4A, RSPO2, RSRP1, RSU1, RTEL1, RTF2, RTP3, RUBCN, RUNDC3B, RUNX1, RUNX2, RWDD1, RXFP2, RXRB, RYR3, S1PR2, SAFB2, SAMD12, SAMD14, SAMD4A, SAMD9, SAMD9L, SAMM50, SAR1A, SARNP, SASH1, SATB1, SATB2, SAXO1, SBF1, SBF2, SCAI, SCAND3, SCAPER, SCCPDH, SCD5, SCFD2, SCG3, SCGB1A1, SCHIP1, SCIN, SCLT1, SCML4, SCN1A, SCN2B, SCN3A, SCN7A, SCN8A, SCNN1B, SCTR, SCUBE1, SDC2, SDK1, SDK2, SDR9C7, SEC13, SEC16B, SEC23A, SELENOW, SEMA3A, SEMA3C, SEMA3E, SEMA4G, SEMA5A, SEMA6B, SEMA7A, SENP6, SERAC1, SERGEF, SERINC5, SERPINA1, SERPINB5, SERPINE2, SERPINE3, SETBP1, SEZ6L, SF3B1, SFMBT1, SFTA2, SFTPD, SGCD, SGCG, SGCZ, SGIP1, SGK1, SGMS1, SGPL1, SGSH, SGSM1, SH3BP5, SH3GL2, SH3RF1, SH3TC1, SHANK2, SHISA6, SHISAL1, SHKBP1, SHQ1, SHROOM3, SIM1, SIPA1L1, SIPA1L3, SIRPA, SIRT4, SIX6, SKAP1, SKIC2, SKIL, SLAIN2, SLC10A7, SLC12A8, SLC12A9, SLC13A1, SLC13A3, SLC14A1, SLC14A2, SLC15A1, SLC15A4, SLC17A3, SLC17A5, SLC17A8, SLC19A3, SLC1A2, SLC1A3, SLC22A1, SLC22A12, SLC22A2, SLC22A3, SLC24A2, SLC24A3, SLC24A5, SLC25A37, SLC25A43, SLC26A3, SLC26A5, SLC26A9, SLC28A1, SLC28A3, SLC29A3, SLC2A11, SLC2A13, SLC2A9, SLC30A6, SLC30A8, SLC34A1, SLC35D2, SLC35F1, SLC35F4, SLC36A4, SLC38A7, SLC39A1, SLC39A11, SLC39A8, SLC44A4, SLC45A2, SLC47A1, SLC4A4, SLC4A5, SLC5A11, SLC5A12, SLC67A1, SLC6A13, SLC6A17, SLC6A19, SLC6A20, SLC6A3, SLC6A5, SLC7A8, SLC7A9, SLC8A1, SLC8A3, SLC9A1, SLC9A4, SLC9A8, SLC9A9, SLCO1B1, SLCO5A1, SLF2, SLIT1, SLIT2, SLIT3, SLX4, SMAD3, SMAD7, SMAP2, SMARCA4, SMG6, SMIM8, SMOC1, SMTN, SMU1, SMYD2, SMYD3, SNAP47, SNCA, SND1, SNRNP48, SNRPC, SNRPD3, SNTB1, SNX13, SNX27, SNX29, SNX6, SNX9, SOAT1, SOD2, SORBS1, SORBS2, SORCS2, SORCS3, SORL1, SOX17, SOX5, SOX6, SP7, SPAG16, SPARCL1, SPAST, SPATA2L, SPATA31E1, SPATA33, SPATA6L, SPATS2L, SPEF2, SPEN, SPHKAP, SPIDR, SPINK8, SPINT1, SPMIP2, SPOCK3, SPON1, SPRED3, SPSB1, SPSB4, SPTA1, SPTBN4, SPTBN5, SQOR, SRBD1, SRGAP1, SRP72, SRPK1, SRRM4, ST18, ST6GALNAC3, ST8SIA2, ST8SIA6, STARD13, STARD3NL, STAT3, STAT4, STAT5B, STIM1, STIMATE-MUSTN1, STK10, STK11, STK24, STK26, STK3, STK31, STK32A, STK32B, STK32C, STK36, STK38L, STK4, STK40, STMN2, STON2, STOX1, STOX2, STPG2, STRN4, STXBP4, STXBP5, STXBP6, SULF2, SULT1B1, SULT2B1, SUMF2, SURF4, SUSD4, SUSD5, SUV39H2, SV2B, SV2C, SVEP1, SVIL, SWAP70, SYCE3, SYCP1, SYK, SYNDIG1, SYNE1, SYNJ2, SYNJ2BP, SYNPO, SYT1, SYT14, SYT17, SYT9, TAB2, TACC1, TACC2, TACC3, TAF15, TAF1B, TAF3, TAF4, TAF5L, TAFA1, TAFA2, TANC1, TAP1, TBC1D21, TBC1D22A, TBC1D2B, TBC1D31, TBC1D5, TBC1D9, TBCA, TBCEL, TBCK, TBX10, TBX2, TBX21, TCERG1, TCF19, TCF25, TCF3, TCF4, TCF7L1, TCF7L2, TCP11, TDO2, TECPR1, TECRL, TECTB, TEKTL1, TENM2, TENM4, TERT, TESK2, TESMIN, TESPA1, TET2, TEX12, TEX36, TFAP2B, TFAP2D, TFB1M, TFDP2, TFF1, TFR2, TFRC, TGFB2, TGFBR3, THADA, THBD, THOC1, THPO, THRB, THSD4, THSD7A, THSD7B, TIAM1, TIAM2, TICRR, TIMELESS, TIMM21, TIMM23, TIMP2, TIMP3, TIPARP, TIRAP, TJAP1, TJP2, TLE4, TLL1, TLN2, TLR1, TLR10, TM7SF2, TMC2, TMEM108, TMEM131L, TMEM132B, TMEM132C, TMEM132D, TMEM183A, TMEM201, TMEM213, TMEM233, TMEM254, TMEM258, TMEM263, TMEM51, TMEM79, TMEM87A, TMOD1, TMPO, TMPRSS15, TMPRSS4, TMPRSS6, TMTC1, TMTC2, TNFAIP3, TNFRSF11A, TNFRSF11B, TNFRSF13B, TNFRSF19, TNFSF11, TNIK, TNIP1, TNNT2, TNNT3, TNPO3, TNR, TNRC6B, TNS1, TNXB, TOMM40, TOP3B, TOPAZ1, TOX2, TP63, TP73, TPTE2, TRAPPC3, TRAPPC9, TRDMT1, TRDN, TREM1, TRIM10, TRIM15, TRIM31, TRIM33, TRIM39, TRIM41, TRIM46, TRIM9, TRMT2A, TRMT9B, TRPM3, TRPM8, TRPS1, TSBP1, TSHZ2, TSLIG3B, TSPAN11, TSPAN14, TSPAN15, TSPAN18, TSPAN9, TSPEAR, TSPYL5, TSSK6, TTC3, TTC6, TTC7A, TTC7B, TTL, TTLL11, TTLL6, TUBD1, TUBGCP3, TUSC3, TXNRD2, TYK2, TYMP, TYR, TYRO3, UBA6, UBASH3B, UBE2D2, UBE2J1, UBE2L3, UBE2Q2, UBE2V1, UBE4B, UBLCP1, UBQLNL, UBR7, UBXN4, UCK2, UFSP1, UGGT2, UGT1A10, UGT2B7, UGT3A2, UHRF1, UMOD, UMODL1, UNC13C, UNC5C, UNC5D, UPB1, UQCC1, UQCC2, UROC1, USF3, USH2A, USP3, USP40, USP43, USP47, USP53, USP8, UST, UTP25, UTRN, UTS2B, VANGL1, VARS2, VASH2, VAT1L, VAV1, VAV2, VAV3, VAX2, VDR, VEZT, VIT, VLDLR, VMP1, VOPP1, VPS13B, VPS37A, VRK1, VSIG2, VSTM2A, VSTM4, VTI1A, VWA3B, VWF, WAPL, WASL, WDFY3, WDFY4, WDPCP, WDR12, WDR20, WDR25, WDR33, WDR37, WDR72, WDR82, WHR1, WIPF1, WIPF2, WIPF3, WLS, WNK2, WNT3, WNT3A, WNT4, WSCD2, WWC1, WWOX, XIRP2, XKR4, XKR9, XPO7, XRN1, XYLT1, YDJC, YEATS2, YES1, YJEFN3, YRDC, ZAN, ZBP1, ZBTB11, ZBTB20, ZBTB38, ZBTB46, ZBTB7C, ZC3H3, ZC3H7A, ZC3HAV1, ZDHHC19, ZDHHC2, ZDHHC6, ZFAT, ZFP90, ZFP91, ZFPM2, ZFYVE28, ZGPAT, ZMAT4, ZMIZ1, ZMYND11, ZNF112, ZNF165, ZNF207, ZNF229, ZNF276, ZNF282, ZNF300, ZNF311, ZNF318, ZNF365, ZNF366, ZNF385B, ZNF395, ZNF396, ZNF415, ZNF423, ZNF468, ZNF488, ZNF516, ZNF521, ZNF555, ZNF607, ZNF608, ZNF638, ZNF652, ZNF667, ZNF697, ZNF704, ZNF71, ZNF732, ZNF784, ZNF789, ZNF81, ZNF827, ZNF83, ZNF831, ZNF844, ZRANB3, ZSCAN12, ZSCAN26, ZSCAN31, ZSWIM3, ZWINT
